Paper: PMC8461297
Source: Rummagene, which extracts columns of genes from supplementary tables. Genes are given as human symbols even where the study used another organism, and not in the table's order.

Column: fimmu-12-707211.nxml--Unnamed_0
Caption: tyrosine kinase class A2 (EphA2), and natural-killer group 2D ligands (NKG2D ligands) (19–24)(Figure 1, **Table 1**)  Targets of CAR-T in EWSVEGFR2IGF1RROR1GD2B7-H3EphA2NKG2D
Genes (5): CD276 IGF1R KDR KLRK1 ROR1
